Paper: PMC8315724
Gene lists read by software from the paper's tables and supplementary files (Rummagene). Names were converted to human gene symbols, whatever the organism studied; row order is not kept.

Column: fonc-11-701495.nxml--Downstream_targets
Caption: tumor proliferation, invasion, migration, and can stimulate the occurrence and development of tumors ( **Table 1**)  Summary of the mechanism studies of lncRNA PCAT6 in cancersmiR-330-5pMKRN3ARCNot mentionedmiR-513a-5pTPD52ZEB1MDM2PRDX5CBX2PTENIGF2BP1
Genes (9): ARC CBX2 IGF2BP1 MDM2 MKRN3 PRDX5 PTEN TPD52 ZEB1
